Paper: PMC12132246 (part 7 of 10)
Source: Rummagene, which extracts columns of genes from supplementary tables. Genes are given as human symbols even where the study used another organism, and not in the table's order.

Column: media-2.xlsx-LibraryDIA_2__DIA-NN_R2-Supplemental_Data_S1_Single-run_result_LibraryDIA_2__DIA-NN_Replicate_2
Genes (1297): CDC73 DARS1 RPL5 SYNCRIP OTUB1 LUM TLN1 COPB2 QKI METAP1 CSTB ZYX SH3GL1 CFB PDLIM1 ARL3 DENR IMPA1 SRSF1 CCT3 UBQLN1 NPM3 RPL7A PRRC1 SRRM2 IARS1 PAFAH1B1 PPA1 FKBP4 BRD4 EXOC7 DDX21 HNRNPD IPO5 FAHD1 ACIN1 LMNA SRP54 SPAG9 FSCN1 HNRNPDL TRIM28 CUL1 GIT1 ITPA GPI VCP ZRANB2 PPP1R12A SEPTIN9 TPR LTBP4 CAPZA2 PTPN23 MCM6 SFPQ GIPC1 USP7 GCN1 CCDC80 H1-0 SEMA3D SMC1A ACTL6A ADAMTSL1 PCOLCE2 RPL29 DNAJA1 CHD4 HP1BP3 TXNL1 ARPC3 XPO1 ADGRG6 TUBB2A COL6A1 SF3B2 PSME1 MRI1 XRCC5 PAIP1 FERMT2 TUBB3 PDLIM7 HINT1 STIP1 TIAL1 AKAP8L DHX36 ENSA SBDS ARPC4 MGAT5 SRM AK1 SORD VTN MET POLE3 TRAPPC3 RAVER1 LMNB2 PAK2 SEC23B VBP1 LDHB DNM2 CFAP20 RAB1B PSMB6 ACP1 PITPNB CHERP PGM1 RPS3 MPG GALK1 AFDN RDX GART AAK1 SF3A2 LSM8 HDGF AHNAK ESYT1 SARS1 UBE2L3 RTN4 PSAP ACTR2 DYNLL2 RPA1 PSME2 EIF3L PCBP1 PAFAH1B3 POTEF UBA1 TMA7 FEN1 SMS RUVBL2 ALDH9A1 USP9X TENM3 CAPRIN1 SUPT5H TIMP2 CAPN2 HNRNPL SEC13 PSIP1 PFDN5 AMPD2 EIF2S3 THBS3 CFL1 PSMD4 TAGLN2 ELP1 DYNC1LI1 ARHGDIA PSMD3 POLR1A STMN1 PFKP USP14 CDV3 IER5 PDGFC MCM4 COPB1 HUWE1 SNX2 EPRS1 STMN2 UBE2N ATIC RCC2 NMT1 CNN3 WTAP HABP2 ADH5 YBX1 RPS5 OGT EDF1 PFAS NOTCH3 ANXA2 MACROH2A1 PPP2R1A CTNNA1 SART3 RPL30 U2AF1 DNAJC8 AP1M1 VPS29 DNAJB4 ACTN4 KLC1 TRIM25 XPO7 AP1S1 SEC23A UBE2T ANXA1 PRPS1 POSTN SERPINF1 MRTO4 SNRPA1 PGM3 SSB COL5A2 TIMP1 RPL23 HSPB1 MYG1 PTK7 STRN3 MVD ELOC ALDH7A1 EPHA2 ATP6V1C1 FAT1 ALYREF PDIA6 DEK ARCN1 TCP1 RPL10A CCT5 RNH1 RAB2A RBMX PSMC5 PAF1 SUPT6H PSMD12 SNRPD1 COPS7A TCOF1 SMAD4 NUP88 CAPNS1 PDCD6 API5 THUMPD1 PRKDC EXOSC8 PPP1R7 PSMA1 CAP2 CAP1 FLII NAP1L4 STAM2 EIF2B3 NME1 ACACA DSTN UCHL5 FKBP3 RANBP2 ACLY HLA-C H4C1 TRMT112 NECAP2 CAPZB AGRN RPS25 TTC1 WARS1 PYGB KHSRP ABCE1 MMP10 RPS8 ARF4 YARS1 YAP1 SMG9 CTPS2 GDF15 CBX5 SLK SPAG7 EIF3M SUPT16H RHOA TGM2 USO1 IGF2BP1 DHX15 APEX1 PSMD7 ADSS2 SNAPIN YWHAQ RPS6 SEPTIN2 RPRD1A HNRNPR SNRPD2 VPS26A ANGPTL4 TKT AFP POLR1F UBLCP1 FKBP5 CPOX ACTC1 PYM1 TUBB4A CUL2 RPL35A APOH THOP1 CTPS1 ASPSCR1 DPYSL5 RPL12 SPTAN1 NDRG3 LSM7 PSMD11 APPL1 PLPBP GMPPB HGS TUBB6 TPI1 ENY2 PFDN4 MAPK1 AP2A1 ARPC2 PDLIM5 ELAVL1 TUBA4A POLR2L TP53BP1 CLTA PPP2R2A KPNA2 RPL13 AP2B1 SPTBN1 RPS4X BLOC1S1 PDCD6IP DDX5 FLNC CNP NUCB1 ABCF1 SMU1 ALDOA NIBAN2 TIA1 RPS11 HSP90B1 SEPTIN11 MOB3A CAD KHDRBS1 LTA4H DNAJA2 ENO1 PURB TGFB1 RPS13 SMC3 GET4 EIF2B5 EEF1D TPD52 PSMD2 SAE1 RACK1 PSMF1 S100A11 PSMB5 SF1 PSMB1 ACOT13 YTHDF2 HNRNPAB AKR1A1 GTF2I RAD50 GMPR2 PDIA4 NAPA COPZ1 PCBP2 SRC BSG TES HMOX1 EIF4B G6PD PABPC4 CLINT1 EFHD2 GANAB PRMT5 SF3B1 CUTC CSTF2 DNM1L RHOG FKBP1A PAM MAP7D1 UBQLN2 PHGDH RTRAF DRG1 QARS1 SMARCD2 RPS16 GLO1 HNRNPA2B1 HMCN1 BRK1 ETFA RPL14 SF3B3 MFGE8 CCT2 PRKAR2A MAPRE1 PSMA6 SERPIND1 SGTA HNRNPK MATR3 PSMA2 PCID2 EIF4A3 ATP6AP2 CNN2 GMPS UGDH GPS1 CSDE1 RAB5C ADGRL2 PDCD10 PSMD13 COPS8 CYRIB KIFBP HSPE1 PNN PTBP1 IGFBP2 U2AF2 MARS1 EIF3F DHX9 VPS4B RSL1D1 HAT1 CAND1 SCFD1 EEF1G AARS1 MYH10 HMGB1 HBB TXNRD1 NPLOC4 LIN7C APOB PDAP1 LASP1 RPL24 DCTN1 KIF5B AP3D1 KPNA4 EIF4E RHOC HSP90AB1 LAP3 SRSF3 HNRNPA1 LGALS1 APLP1 EEF1A2 DNAJC7 FUBP3 RPL18 BZW1 SMC4 STK26 CORO1C PPA2 RAB6A PFDN2 SEC23IP STXBP1 SMARCA5 CHST11 RPL11 WDHD1 IPO4 COL12A1 SRSF7 MYH9 IGF2BP3 CBFB CHMP1A PRDX6 VARS1 APOE HOOK3 GARS1 MCTS1 CHMP2A EFTUD2 FTSJ1 EIF3K SUB1 EIF3B COL6A3 FTO SWAP70 SNRPB2 MARCKSL1 DBNL SNRNP200 USP5 PLIN3 ADISSP RPS2 LOXL2 ITIH3 PCNA KPNA6 UBA3 ATXN10 RUVBL1 RAE1 HSPA9 TNPO3 SPR PSPC1 PSMC6 PSMD14 RPLP0 PPID AIMP2 CORO1A NASP OPA1 ALB EPHA7 NAP1L1 CNBP PA2G4 CLUH GRN UBQLN4 PSMD8 CST3 C4A TSG101 COL1A2 PRPF19 UBA2 BACC1 CUL3 TFRC ST13 RPL6 NCBP1 CFL2 EIF5A TARDBP PPP2CA VPS35 PAICS ACTBL2 C3 RPA2 PGK1 NAA25 SH3PXD2B PUS7 RARS1 PSMD6 COPS3 ISOC1 NACA CPSF1 RPL8 PABPC1 UBE2E1 SNX1 HIBCH COTL1 CKMT1A CYFIP1 GSPT1 UFD1 CAB39 QSOX1 ARHGAP12 PSMA5 PAXX CIAPIN1 EIF4A2 HNRNPUL2 EIF3I GSK3A CMPK1 TJP1 AP2A2 STRAP RANBP1 HMGA2 GDI2 IFT27 FSTL3 TPT1 ATP6V1B2 NANS ARPC5 TBCD DYNC1H1 LRRC57 APRT MSN CPNE1 HSPA5 HDLBP COL3A1 NRG1 SNRPA MID1 GAPDH SDCBP ISYNA1 SEMA3A ATP6V1A GSTP1 CASP3 WDR13 RBM8A COL18A1 NAE1 SEPTIN7 BAG6 MBTPS1 EIF5 GPC1 XPO5 RPL15 CTNNB1 C9 AKAP12 RPRD1B SERPINA7 KTN1 HNRNPA3 PRMT3 MVP CAMK2D PIN4 PLEC ETF1 ITIH2 RPS18 NCKAP1 EEF1E1 SRI RPL19 HNRNPC GYG1 A2M HSPD1 GGH LIMS1 DIS3 DACH1 PSMB3 MTA1 ARIH1 DLG1 EZR CRMP1 ACTN1 OSBP CAPZA1 DDAH2 AP3B1 ACTR3 PSMB4 EMG1 MTREX PPFIBP1 RPS12 RPL23A RPL7 CLSTN1 KLC2 NARS1 PRMT1 SRSF2 MACF1 LDHA TAF15 PAPSS1 CORO7 XPNPEP1 ARF1 LAMB2 AIP ARHGAP1 PTGES3 NAA50 FHL2 YWHAG TPD52L2 BZW2 RBBP7 PPIA NPEPPS EIF3J G3BP1 RNPEP XPOT PUF60 SF3A3 F2 HSPA8 CHST14 DDX39B SHMT1 SF3B5 DDX23 COL11A1 ALDH1A1 UBE2I SNRNP40 DDX17 CSTF1 HEXB DAZAP1 CPSF6 TKFC SPG21 G3BP2 PRPF4 PSMA4 CBL ERP29 CSRP1 VWA5A EXOSC6 BUB3 SNRNP70 XRN2 BUD31 BCAR1 MED20 TUBA1C PPAT GNB1 UBE2K PRPS2 RPS15A GEMIN5 OLA1 VAC14 AHSG HMGA1 LARP7 UBE2M MDH1 XRCC6 SMARCC1 AP2M1 TALDO1 TUBB4B RTCB RECQL GSN COPG1 IMPDH2 ILF2 PGAM1 SRP9 FXR1 GC CACYBP HSPBP1 PHF6 GPHN NSUN2 CLIC4 LRRC47 HNRNPH3 CHST3 POLR1C FASN RAP1GDS1 DUSP3 IRF2BPL GET3 CTSV EIF3H CAPN1 NUDT21 FARSB SNRPD3 ETFB ARHGAP17 PSME3 HMGB2 CSTF3 PSMA3 POLA1 TBCB CTSB PLAU ITIH4 KRT1 NUDCD1 ROCK1 PACSIN3 NUMA1 GNAI2 MAPT RTF1 DPY30 CBX1 SEC31A PGLS FBL OXR1 SERBP1 HNRNPU CCAR1 CCN2 LSM3 EXOSC5 IRGQ LRRC40 RBX1 UBE2Z HDGFL2 CLU IGFBP4 TWF1 NAA15 NIT2 VTA1 YWHAE SND1 COPS4 PTPN11 ATF6B RPS9 IGFBPL1 WDR48 IGF2 FGF20 PSMD1 PSMC1 SMARCD1 DRAP1 AP3M1 SRP14 DNAJC17 CCT4 NSFL1C VAT1 MTHFD1 MAT2A DNAJC9 PSMA7 KIF1A DYNLL1 HSPA4 HK1 KRT2 COPA ECPAS APLP2 PLG CCAR2 TXLNA PCMT1 PRPF8 ASMTL ZNF326 RANGAP1 CASK PLRG1 PALLD CSK DKK1 RNMT ACTR1A EIF4G1 IPO9 CCT8 RPS3A MCM3 RBBP4 RAC3 PRKG1 RPSA FLNB PLOD1 DNMT1 ESD NUP62 AHSA1 RPLP1 VASP COPG2 MAP4 VPS25 RPS27A VAPA ARID3A RPL4 CSE1L ZNF706 PPWD1 CYCS PPP5C MOV10 GLG1 RTCA FXR2 NUDC MTDH DIAPH1 TOP1 ADAM10 MCM5 LSM6 CKAP5 ECHDC1 NUP54 EEF1B2 SF3A1 CHORDC1 RPS14 GNPNAT1 PTP4A2 COPS6 HNRNPUL1 CAST NLE1 ACBD3 PHF5A BTF3 PSMC2 PRDX1 RPL10 MANF DPP9 LYPLA2 MAGEA4 THRAP3 EPB41L2 APP TTLL12 BCCIP PREP EIF3A PSMD5 LSM4 CBX3 USP8 PCNP UPF1 TGFB2 ROBO1 WDR5 FSD1 NME2 PPME1 CARHSP1 TFG MDK ASNS NUP93 GRHPR SRRM1 NAGK PACSIN2 RAP1B STAT1 NUCKS1 LUC7L2 SF3B6 PSMG1 MTA2 SARNP PPP2R5D EIF5B PRPF40A LMNB1 CMAS STAMBP COL1A1 DTD1 PSMB2 NAMPT KDM1A DCTN2 MCM7 RCC1 CSRP2 UNC45A CPSF3 CNOT1 ADK TRAP1 NUCLEOLIN CCT6A HCFC1 DTYMK IQGAP1 PPP1CB EIF4H HNRNPH1 RRBP1 TUBB2B NUP50 PSAT1 RTBDN AGFG1 CLASP1 KPNB1 KRT10 LTBP1 PDCL3 NAA10 TUBB TNPO1 RPL28 UBE2O DDX6 MAP1B LUC7L3 NXN CLEC3B DYNC1I2 RAN LPP PYGL TFPI H2BC26 SEC24C BLVRB HSPH1 MAP2K2 EIF2A CLIC1 SNU13 JPT2 ILF3 SNX6 AGO2 WDR33 COPE VIM LGALS3 RRM1 UBE3A FUS USP39 MSH2 PARP1 AIMP1 IPO7 IGF2R AGO1 MYL6 RAB7A AP1B1 SEPHS1 PLCG1 CHMP1B PPIB ACAT1 DDX46 PSMG2 PTPRF AIFM1 ITIH1 HPF1 GLRX3 ARPC1B TOMM20 MMP11 SNRPE KARS1 LANCL1 DDX3X TSLIG3B HSP90AA1 CHID1 NOP2 UMPS PLAT SMARCC2 EIF4A1 TMEM132A SMC2 PICALM HBA1 UBA6 LZTFL1 CUL4A BAX MCMBP RBM39 COCH SHC1 TUBA1A AHCY BLVRA CS BASP1 RPS20 WDR1 NHERF1 H1-5 TOMM70 CDC42 DCTN3 CARS1 CRKL RPS7 PTPRS EML4 AK2 CNDP2 GFPT1 HARS1 CRIP2 DDX1 FLNA LTBP3 MDH2 PSMD9 THBS1 PFN2 SEC24B EIF3D VPS36 DCTN4 SUGT1 FNBP1L PPP1CA CUL5 PPT1 SHPK DDX19A CDK1 PLS1 PRRC2A SSRP1 GSR EEF2 RPL17 TMPO TARS1 DPYSL2 SERPINE1 FIS1 BCLAF1 TCERG1 CD81 HSPA6 LARS1 DDI2 TSN ADSL RAC1 RPL22 GSTM3 UBFD1 RRP9 CCT7 MCM2 CLTC HMGB3 EHD1 ISG15 PSMB7 COPS2 PGD GAPVD1 DNAJB1 ZFR TP53I3 EIF1AX RBM25 RBM12 EIF2S1 RPL27 HNRNPF METRNL EIF2S2 IST1 RSU1 POLR2E CDC37 PTK2 FN1 SAFB UBE2V1 FUBP1 UBR4 DDX42 PDIA3 HSPA13 DUT PFN1 IDH1 VCL EIF3E EWSR1 GTF2F1 ROCK2 QTRT1 DCPS RANBP3 AKR7A2 YWHAZ METAP2 ACO2 ATP5F1B PSMC3 EEA1 UGP2 PRIM2 PCBP3 TIMM13 TCEA1 CORO1B TWF2 ACOT7 USP24 LYPLA1 WBP2 ZNF207 PKM RPL3 UBL4A SRRT FBLN1 HNRNPM LRRC59 GASK1B LIMD2 NPM1 PRPSAP2 KRT9 UBE2S FARSA CHRAC1 HDAC2 RPLP2 IRF2BP2 DCTD TENM2 ARID1A PSMC4 EIF3G NONO GNB2 ENAH HSPG2 SEMA3C LSM2 GNAI1 CKB YBX3

Column: media-2.xlsx-LibraryDIA_2__DIA-NN_R3-Supplemental_Data_S1_Single-run_result_LibraryDIA_2__DIA-NN_Replicate_3
Genes (1389): COPG1 MBNL1 SERPINF1 GNAI1 HMGA1 TAGLN2 TTLL12 APIP SSB CFL2 LCAT FLII OSGEP PPME1 COTL1 CPNE1 DBNL SUMO2 SRRM2 XPO5 CUL4B CSK MCM3 PCBP3 PUF60 RHOC CST3 VPS26C RANBP2 SCLY PTPN23 SF3B5 ARHGDIA ETF1 SMS FAM50A ARPC1B ROBO1 PSMC3 CAPZB CD81 CUTC UBFD1 GDF15 DCTN1 GLO1 GPALPP1 CAPRIN1 TFG CASP3 ISG15 HMCN1 SPIN1 OPA1 ARPC4 KRT10 TXLNA PLS1 VPS29 TUBB4A UBLCP1 PFKL TCOF1 HSPE1 DEK AK1 SEPTIN3 NUP50 DDX39B DCPS UBE2K CLTC RPL11 NAA15 RPL19 SNRPE GSTM3 PTPRF EEF1A2 PITPNA TUBB3 PFN1 PSMD14 USP7 DUSP3 FTSJ1 FARSA SLTM NOTCH3 ACTN1 PSMC6 HMGB3 NAE1 ACTR1A WASF2 FKBP4 GANAB U2SURP PCNA CHMP1A DCTN3 GC NACA FAM3C VPS33B TOM1L1 XPO7 RPL24 LMNB2 LYPLA1 DNAJA2 CHST14 ARCN1 RHOG FXR1 NOLC1 FKBP5 SMC2 SORD BAG6 THBS3 BTF3 ARPC3 ISYNA1 HSPA4 VPS26A RPS14 KDM3B NAMPT UBE2N PAM IMPDH2 VAPA CSRP2 SNX2 PLG LTBP3 RAP1GDS1 SYNCRIP RPS21 UBA2 TOMM20 PSMA7 ELOB CCT2 IGF2BP3 METRNL KRT9 EIF4G2 LGALS3 TGFB2 ELAVL1 QARS1 VPS36 SRP54 G6PD RPL27 PLRG1 PDIA4 ASPSCR1 IGFBP2 PREP AFP CIAO1 BRK1 ATP5F1B EIF3D RAB6A CNOT1 DTYMK HDGF GNPNAT1 LOXL2 GRHPR DPY30 SNX6 WDR4 VAC14 TRIM25 FSTL3 TUBB CPSF6 TIAL1 YBX3 RPL17 SDCBP DCTN4 ASMTL SRP14 PSMC5 SPAG9 FASN CASK SEMA3C PFN2 SURF6 PSMB7 CMPK1 CORO1C CSNK2B PCBP2 SMAD4 COL1A1 MED20 RAE1 WDR77 SEPTIN2 ROCK1 ARID1A PSMD4 LTBP4 RPS2 COL18A1 SF3B4 PTGES3 PPID PFAS PSMD12 CORO1B KTN1 ACTR3 NUTF2 IMPA1 IQGAP1 CDC42 PRPF8 METAP2 SHC1 PDCD6 MANF COL12A1 LANCL1 TATDN1 COPS6 PYM1 HSPA9 PRMT5 MSN PNN AGO2 PAFAH1B3 COPS7A CLU CHST3 UNC45A PRPS1 PAXX UBE2T AHNAK CLTB RSU1 H4C1 RHOA UBR4 AAK1 PSMD1 STMN2 BOLA2 ALDH1A1 DLG1 TBCB EWSR1 PDIA3 AKAP12 SEPTIN11 MYH10 PPP1R12A GSN KPNB1 HDAC1 WDR1 UGDH HSPA13 CDC37 RAP1B RPL4 G3BP1 RPS11 NPEPPS CLEC3B TCEA1 CCT8 SEC23IP NASP KRT1 COCH PAIP1 EXOSC5 PSMD8 PALLD MRI1 YARS1 COPZ1 TAF15 PPFIBP1 GMPS PSMD11 PGK1 NAGK CSDE1 GNB4 RAN UBE2Z PHGDH ACTC1 CMAS PSMA1 GNB1 TNPO3 SF3B6 GTF2F1 UBE2M APOH ADAM10 PABPC1 PRDX6 DNAJB1 MCM4 MAP4 ARF5 HNRNPL BCCIP ATXN10 POLR2E EIF3K YWHAQ LTBP1 SEC24B PRDX1 HNRNPH3 FLNC PTK2 F2 OLA1 CUL5 VPS28 DRG1 ANXA2 EIF4A2 PRDX3 EFHD2 DNAJC9 SNRPA LRRC40 ARID3A ENAH AP2A1 NCKAP1 MMP11 MGAT5 HNRNPC ILF2 LMNA PDS5A GEMIN5 RANBP1 POLA1 CRKL RPL23 FXR2 VASP PSMB3 ACLY SMARCC1 DIAPH1 MAPK3 CHMP4A CARM1 NOP2 PSMG1 COPS8 ILK HINT1 SMARCD1 METAP1 EXOSC6 TPR KIF1A EIF4A3 NUCKS1 DKK1 DAZAP1 DDX42 CBX1 PYCR3 TUBA1C PDCD6IP MAT2A PICALM LIN7C CYCS ENO1 ATIC GSK3B DYNC1I2 RPL13 HBA1 SRSF7 CS PABPC4 MTREX HSPH1 TFRC TMEM132A FHL2 RNASEH2A ACTR10 TUBA4A CUL4A SRRM1 TRIM28 PPP5C SNRPD2 MYH9 DNAJA1 APLP1 HNRNPH1 STIP1 CSRP1 MMP10 MOV10 HP1BP3 ATP6V1A CTSV MARCKSL1 ACIN1 PRPF31 HSPG2 QSOX1 CNBP RNPS1 MDH2 ENSA SF3B2 PYGL HSP90AA1 ATP6AP2 HNRNPF PLOD1 ACO2 CAD LASP1 ARPC1A THRAP3 LIMD2 GGA3 SAAL1 RPL35A RPS13 NECAP2 SWAP70 ACP1 DDX5 PSAP SRSF9 SRSF1 COPS3 MGAT1 LUC7L2 SPAG7 COPS7B LCMT1 DYNC1LI2 ACOT13 PPP2R5D TBCD TPD52 CCT5 CLINT1 QKI NSFL1C DYNC1LI1 SFPQ HNRNPAB THYN1 XPOT GNE SEMA3D PCNP UBQLN4 ROCK2 FGF20 WDR48 RACK1 ANXA1 EIF5 CFAP20 APEX1 RPL22 CHAF1B COPB2 AP3M1 FLYWCH2 AFDN S100A11 NFYC APRT AIMP1 EIF2B3 EIF4B CHD4 HNRNPR MVD FUS CBFB NAPA TMPO VPS35 SERPINA7 TFPI UBE2S LRRC57 PRMT3 CORO7 RSL1D1 FIS1 RBX1 HDGFL2 CDV3 DNAJB4 LIMS1 HGS HNRNPD GNA13 VIM TSG101 POLA2 STRN3 LAP3 PFKP CIAPIN1 PSME1 GTF2F2 TNPO1 PRRC1 CNDP2 MFGE8 SKP1 CRLF1 PRKG1 PPP2R1A FN1 DHX15 RNMT USP39 CKAP5 ATP6V1C1 SPTBN1 HNRNPUL2 FARSB PBDC1 PPP6C DNM2 NOP58 BASP1 WDR5 ITIH2 AP2A2 CBX3 GLG1 RTCA HSP90B1 IGF2 USP9X LAMB2 AP1M1 IARS1 NANS API5 ASRGL1 DDI2 RPL29 DHX9 DNMT1 DYNLL1 DUT GPS1 COPS4 NRG1 ASNS GASK1B SND1 IAH1 COPA TWF1 PPP2R5E MDK SLC25A15 HSPA8 EXOSC7 GDI2 HSPA5 KCTD5 MTHFD1 MVP PUS7 PFDN1 STAT1 ENY2 ERP29 EIF3A GSPT1 PACSIN2 XPNPEP1 ACAT1 SPTAN1 RTN4 SNRNP200 CNP DDX1 ISOC1 EEA1 EIF4G1 YWHAG NARS1 RPLP0 PSMA2 SERPINE1 APLP2 USP5 SRP9 EEF1G PPA1 UBE2I PPCS RTCB PRPSAP2 YWHAZ HSPD1 TENM3 PPIL1 WARS1 RDX ADSL AGFG1 AP1S1 SEPHS1 UCHL5 SSRP1 TKT FBLN1 SBDS PRKDC MARS1 TIMM13 PFDN4 PDLIM5 ECHS1 COL6A3 LRRC47 HBB XRN2 RCC1 CCT6A RCC2 U2AF2 GART C3 TWF2 SERPIND1 TSN OSBPL9 ITIH3 EIF3M PSMD5 IGFBP4 NSUN2 TUBB4B CORO1A CIRBP SRC PPP2CA TBC1D13 RPS20 BSG AP2M1 ARL3 NIBAN2 SMU1 WTAP GMPPB SNRNP40 AGRN RBM8A PPP2R2A TPD52L2 TOP1 SEPTIN9 GNG12 ABI2 PTBP2 WDR13 SEC23A CLTA NELFE NUMA1 BAG3 NAP1L4 LUM CLIC1 RBM3 ZFR COL11A1 RUVBL1 BAX ARIH1 DACH1 PRKAR2A GSTP1 SERBP1 TTC1 DENR EML4 PRRC2C UBL4A EIF3F CLIC4 SUB1 POLR1F SMC3 MAP2K2 DPYSL2 CLSTN1 YAP1 SMAP1 AKR1A1 RPS6 FKBP3 TTC23L LGALS1 FLNA XRCC5 EPN2 GFPT1 ARPC5 FKBP1A ACTR2 CDC73 RNF114 RPS16 SUPT6H RAB8A TUBA3E WBP11 TCERG1 HMGB1 POTEF VTA1 MACROH2A1 CTBP2 SHPK CSTF2 RARS1 ACACA BRD4 PAFAH1B1 CAP1 SF1 LYPLA2 FTO OGT SPAST PSMD13 RPL10A RAB2A MTA2 GTF2I TRA2B KDM1A TP53I3 PPP2CB GAMT IDH1 OTUB1 TPT1 COPE CFL1 SNRPB2 CAPZA2 IWS1 HNRNPA1 NXN DSTN PSMB6 IGF2BP1 CCT3 CSE1L RBBP4 ECHDC1 TXNRD1 NPM1 HMGA2 CARS1 PSMA6 DYNLT1 RUVBL2 LARS1 EZR ARHGAP1 ADAMTSL1 LSM8 SUPT5H IGF2R TK1 SEC24C ST13 RBM12 ADGRL2 MAP1B MOB3A PDAP1 SHMT1 LSM6 EIF5A EEF2 NONO RPS5 LSM3 PSMB5 AP3D1 HNRNPLL NUP93 DARS1 RAB1A RPRD1B PA2G4 ACBD3 ECPAS CRIP2 PDCD10 PAICS CRLF3 IER5 PSME2 MAP7D1 CAPN1 RPSA OSBP KLC1 PLPBP TPI1 HSP90AB1 CAST PSMD2 DST RAD21 PSPC1 CPOX AARS1 G3BP2 EIF3I PRDX4 GMPR2 RAB7A TIA1 DHX36 SF3B3 CCN2 STAMBP ELP1 EDF1 MCM7 YBX1 SARS1 IPO4 SRRT FUBP1 PITPNB PSMA5 CHMP2A ANGPT2 VAT1 UBA3 HMGN1 RPL12 ITIH4 SEMA3A BZW1 CCAR1 YTHDF2 DDAH2 ZNF207 CCDC80 VCP GGH SMARCC2 LDHB KLC2 SERPINB6 NDRG3 ZRANB2 NUP88 ITGB1 PTPRS COPS5 NIT2 CYFIP1 TXNL1 DCTN2 RTRAF GSK3A CCAR2 ARL6IP1 BMP4 PGLS GCN1 AP2B1 SNRPF HNRNPM SNRPD1 TIMP2 GNB2 PLAT EPRS1 SNRNP70 NME1 RPL7 THUMPD1 RRBP1 CHRAC1 PDLIM1 XPO1 RPS15A EFTUD2 NUCLEOLIN PSMC4 EIF3B HUWE1 FNBP1L TCP1 TBL1XR1 EIF4E CYRIB PIN4 STEEP1 EEF1D CUL3 RPS25 CHMP1B PYGB NUDT21 HABP2 SART3 NAA50 BUB3 FLNB DAG1 PLEC DNAJC7 PHF5A SH3PXD2B TMOD3 DCTD VBP1 CHST11 NCBP1 ACOT7 NUCB1 PGAM1 DNAJC8 CAPN2 PKN2 CAP2 MACF1 HNRNPA2B1 FEN1 LSM2 A2M TSNAX IPO5 GAPVD1 PAPSS1 ILF3 ADISSP EEF1E1 SNRPD3 PPP1CA PHF6 STK26 SLK DIS3 PAF1 NUP62 RPL5 PSMC2 BCAR1 EFEMP1 GTF3C4 PRKAR1A TRAP1 ADGRG6 CCT7 GALK1 EIF4A1 DYNLL2 PDIA6 CTNNB1 CDK1 MYL6 RAB5C CPSF3 UBQLN1 RPL8 ARHGAP12 DNAJC17 IGFBPL1 PSMF1 ALDOA RECQL PLCG1 CKB PSAT1 LDHA SETD3 CBX5 RANGAP1 PEBP1 SRSF2 ZNF326 SMG9 ATP6V1B2 USP8 CLUH ACTN4 LMNB1 EIF1AX SGTA SF3A2 RAC1 ATF6B ATP6V1H EIF2S3 ARF4 RPL10 ABI1 TMA7 TUBB6 NUDC ALDOC SPR ERH UFD1 NHERF1 PSMD3 PARP1 TCL1A COL3A1 COL1A2 DOCK7 PSMB4 AIP RPS9 SEC31A FAHD1 RPA1 HNRNPK PTP4A2 GPI EIF6 STRAP KPNA4 IRF2BP2 PPA2 RANBP3 ESYT1 SRSF11 STK24 PFDN5 ANGPTL4 KHDRBS1 UBE2V2 RALY RPL30 MID1 TALDO1 RPL6 EIF5B YLPM1 PCOLCE2 FBXO2 GET3 SMARCA5 ETFA KHSRP SF3A1 STXBP1 NAP1L1 MYG1 NAA10 MET RPS7 PSMB1 CACYBP USO1 SNU13 POLR2L NME2 SNX1 RPS8 DPP9 MCM2 MATR3 UPF1 RPS3A AP3B1 C1QL4 KRT2 AMPD2 AP1B1 CSTB RPL14 ALDH7A1 IPO9 EIF2A UBTF UBA6 PDLIM7 XRCC4 TGM2 PRPS2 STMN1 ETFB ZYX H1-0 ADSS2 APPL1 KPNA2 VPS4B CCDC25 GAPDH COPG2 CCT4 RBM25 ICAM5 KARS1 COPS2 NUP54 PDGFC PGD PSME3 MTA1 TOMM70 DYNC1H1 KIF5B VARS1 GARS1 SPG21 EIF3E PFDN6 PSIP1 TUBB2B MSH2 CSTF1 CTSB ACTBL2 CCT6B MTDH MCTS1 EPHA7 UBE2L3 JPT2 HMOX1 TENM2 VCL DDX6 RNH1 HMGB2 PPT1 DBR1 CLASP1 BZW2 GYG1 SMC4 DTD1 RBBP7 CRMP1 RPL23A VTN DRAP1 EIF4H ANG NELFB HCFC1 GSTK1 CKMT1A RPS18 SH3GL1 DNM1L EIF2S2 GPHN HNRNPDL PSMA4 BROX APOE THBS1 TARS1 PKM EPHA2 SNF8 AP3S1 USP10 COL6A1 TKFC UBE2E1 TIMP1 RBM39 NPM3 RPS27A PURB RAB3GAP1 NOP56 SARNP ELOC GIT1 RPS3 CAMK2D HNRNPA3 PRPF4 PSMD7 ALB CHID1 PTK7 PAK2 ABCE1 TRIP12 CSTF3 FSCN1 PPIA CTBP1 DDX3X HNRNPU POLR1C HSPB1 CBL TES POSTN FSD1 ALDH9A1 BLVRB CNN2 ALYREF PCBP1 HK2 XRCC6 PRMT1 MCM5 COL5A2 TSLIG3B LRRC59 PSMD6 EHD4 SHTN1 PSMA3 SEPTIN7 SAE1 MAGEA4 CPSF1 HNRNPUL1 RPS23 NMT1 HK1 CTPS1 SNRPA1 MRTO4 RPS12 RPA2 CNN3 FAT1 STAM AHCY RPLP2 ZNF706 RRP9 CAPNS1 TLN1 SUPT16H USP14 MAPK1 DDX23 DDX46 UMPS BLVRA GRN AK2 RPL7A MBTPS1 SNAPIN MCM6 MDH1 TRAPPC3 PSMG2 HEXB EIF3H HARS1 ARPC2 AIMP2 AHSA1 POLE3 EIF2S1 UBA1 EIF3L COPB1 PTPN11 CTNNA1 BLOC1S1 DDX17 PPAT CAND1 RPL3 FERMT2 UBE2O EEF1B2 WDR43 PSMD9 RPL18 LPP SRM PSMB2 POTEI UGP2 COL6A2 COL5A1 EHD1 RPRD1A SF3B1 MCMBP CHORDC1 UBE2V1 SMC1A BUD31 GIPC1 RTF1 CHERP IPO7 PRRC2A ADH5 TGFB1 PLIN3 CUL2 SF3A3 PFDN2 GPC1 APP PRPF19 KIFBP KPNA6 SRI PPM1G NPLOC4 EXOSC8 NLE1 PTBP1 ESD MAPRE1 SYMPK IST1 H1-5 PSMC1 EXOSC2 CUL1 HPF1 OXR1 PCOLCE FBL PGM1 UBE3A EEF1A1 RPS4X GLRX3 SCFD1 PPIB AKR7A2 EIF3J TUBB2A LARP7 DDX21 SRSF3 ATG5 RBMX RRM1 TP53BP1 CAPZA1 EIF2B2 TRMT112 HAT1 YWHAE AHSG HSPBP1 C7

Column: media-3.xlsx-DDA-Unnamed_28
Genes (1993): AMPD2 RAVER1 AKR7A2 RPS2 SF3B5 PRKG1 ACAP2 RP2 USP24 ANGPT2 TBCB ARPC2 DDX21 IPO7 COL11A1 SNRNP200 GET4 KDM3B TSC22D2 RPL3 PSMG3 ARF5 TPM4 TCP1 UBE2D1 ANG PSMA1 NAA15 NSF PPME1 METTL3 NOP2 COL18A1 PTPN11 MAGOHB PRKDC ADAMTSL1 LUC7L3 ABI2 TRIP10 DLD SMU1 SERPINF1 RIF1 STK4 AGAP3 FKBP4 HMGB2 ESYT1 SRPK1 CARM1 SAFB USP15 RSF1 ZNF207 CDC40 DACH1 USO1 DCUN1D1 GIGYF2 PHF14 ARHGEF7 ZC3HAV1L RPL10A AASDHPPT COPS5 CCAR1 INF2 FNBP1L TPD52L2 SWAP70 GOLGB1 RPL7 TCEA1 LANCL1 KDM1A GFPT1 MARCKSL1 ACTG1 PSME1 XPO7 SCRN1 PGD CCDC50 ACLY HK2 HNRNPH1 LIG1 CHMP2A HNRNPD CKAP5 YBX1 GNG12 FOXK1 NMT1 SNX6 FJX1 PPIC PPID PRDX1 EDC4 RPLP0 LSS B4GALNT1 EFHD1 ADSS2 HPCAL1 PPM1F CHD4 HGS PLOD1 ACTR3B COL5A2 GDI2 ISYNA1 SNRPB2 ITPA RAB7A NCAPD2 KPNA2 CORO1A CLTC PSMA4 ELP3 MID1 PRIM2 PSMD9 PSMD4 BLVRA H4C1 TPT1 TAOK3 HMGN2 EIF3D RAB3GAP2 NAA10 ETFB WDR82 GNB1 TGM2 TKT DDI2 PSAT1 CCAR2 GCN1 NUCKS1 RPL13A RNMT CUL4A SAFB2 PLTP RTF1 MOB1B FGF20 CBX1 EIF3B COL6A1 UBE2V1 GNAI3 BZW2 UBLCP1 PPA1 POLR1A PFN2 CLIC1 TUBB CUTC ERCC3 RPS9 BCLAF1 CHEK1 RPL7A MBTPS1 BAX RPS25 LSM12 MCM5 WASF2 PPP1CA TOMM20 PDAP1 HARS1 NELFA ARCN1 ILKAP YWHAE FBL IGF2BP2 TFPI EEF1E1 PSMC6 METRNL FUS SNRPB CRMP1 CST3 LUM SARNP USP14 FXR1 UCHL5 LMNA DAG1 TTLL12 SKIC8 FTSJ1 RPRD2 SRI PGM1 TNPO3 KLC2 FKBP1A CSTF2 CNN2 NT5E G3BP1 PPP1CB RBM25 CRKL ACAA2 RABGAP1 UBAP2L USP5 ATP6V1C1 AK2 ADSL EEF1D RPS11 GC NOTCH3 ESD LTBP1 U2AF1 COPB2 HSPA4L ALDOC TIA1 ECPAS POLE3 XPNPEP1 MYEF2 NRBP1 ERAP1 TUBB3 DBN1 GPC3 UBE2I LRRC57 ANGPTL4 RPL37A GART GAMT PTGES3 NCAPG RPA1 EIF3E MCM3 TWF1 RPA2 PLAU H1-2 PFKL PSPC1 ACAT1 CTNNA1 TSNAX CHORDC1 ANKMY2 CCT4 POTEJ YKT6 RELA PIN4 STAG2 ERH UTRN SGTA AIMP2 CTBP1 MRE11 NME1 DUT PDGFC PRPF19 NHERF1 NOP56 NASP NUCLEOLIN AP3S1 AGO1 TUBB4A PDLIM7 QARS1 SEC22B DDX23 THOP1 CFL1 SNF8 MSH2 PTBP3 SMG8 CUL2 LGALS3 TOLLIP MVP BLOC1S5 DNAJC21 PAF1 MYH9 IGFBP4 MED4 XPOT LPP SEMA3A HNRNPC UFL1 POLR3C LIMS1 PMM2 ARID1B NEDD8 HSPA4 CRK ABCE1 TUBG1 PYM1 PFDN4 PSMB7 SLK MYL6 RANBP1 CAND2 TFRC TUBB2B PSME3 TUBB4B CHST14 HNRNPF CSTB GRHPR COPG1 STMN1 RPS5 AQR RUVBL2 GARS1 ATP6V1B2 PSMC2 RBM4 FTO PCBP1 EIF3K LAMC1 GLG1 SERPIND1 POLA1 ITIH4 CHMP4A RECQL PSMD14 RPSA HSPBP1 SF3A3 HDLBP NRG1 VPS13C GGA3 DBNL RALYL POLD3 UGDH EGLN1 NAA50 NUP88 SLC1A4 ITGB1 PSMB1 RAB2A PLG NELFE H2BC12 DNAJC9 TUBB8B MCM2 HAT1 PSMA3 PGAM5 TIMM13 PRKAA2 RANBP9 RANBP2 CPSF6 RSU1 POTEI PRMT1 RBM39 CARS1 PPP1R12A WDR1 NCBP1 CPOX HSPD1 RPL5 ADAR MEN1 MTREX KLC1 MCM6 RBBP7 ZWILCH IGF2BP1 PSMD3 BMI1 NANS CLUH REPS1 H1-5 INTS13 KRT10 KPNA6 RANGAP1 COG1 CCDC43 MDK MTAP EPHA7 HSPB1 ATP6V1E1 PPIL2 AP1S1 MOV10 RAB11A DNAJC7 TMPRSS7 SARS1 HSD17B4 BROX EIF3J MAP2K2 CFI PRPF6 MON2 DCTN2 MCTS1 POLR1B C9 SUPT5H ATXN2L SMARCC2 CYRIB EIF4H LAP3 APPL1 DNAJA1 AKAP8 CCZ1B HMOX1 SRP72 SRSF7 PFKP VAPA RPL22 HSP90AB1 ADRM1 PSMD12 ACTR3 VPS25 RPL36A PPP1R8 AGFG1 MIF XRN2 LAMTOR2 ZC3H14 QKI SF3A2 CSNK2B TRIM3 UBE2V2 EPN1 TXNDC9 AFP DARS1 TIAL1 CFDP1 DAP LSM7 PSMA5 PRKAR1A PSMB4 GNB2 HNRNPL LUZP1 CKB FMNL2 SNRPE GSR ARFIP1 COPZ1 TXN JUP RTF2 VBP1 MTHFD1 KRT2 C3 VPS33B DCTN3 SNRNP70 ABCF1 WDR89 CKMT1A RPL17 PPP2R1A CCDC25 STK24 NEK9 PGLS EXOSC1 GNAS CBL C4A UBE2M RPS13 EIF2A PKN2 GSK3A RPS6 OLA1 DYNC1H1 PPP2R5D RDX ACTN1 LTBP3 BRK1 LAMB2 SART3 NPM1 PARP1 EFEMP1 ME2 MYH14 MICAL1 RBM10 EIF5A FAM171A2 EIF3F DPF2 ABRAXAS2 PSMC3 EEF2 WTAP KIFBP ELAVL1 RALA PIAS1 DNAJB1 PAFAH1B2 PBDC1 PANK4 UBR4 TJAP1 SBDS WDR5 RPL8 BOP1 MSN ACTC1 CCT8 CTDP1 ECHDC1 GNAI1 KCTD5 DDX1 DRG1 ALDH7A1 LSM6 NOP58 EPN2 RPL6 CBX5 EHD3 PPP2R5E AHSG PSMC4 SNX3 APOH UFD1 GTF2I RAB21 UBA2 BCCIP VPS28 CNBP CSTF1 BSG EIF3L TARS1 PLP2 ACTA1 RPS7 RPL23 HMGB1 MATR3 FARSA FAT1 OGT SEPTIN2 TDP1 NDRG3 MANF THUMPD1 DDAH2 PTPN1 COPS4 IPO4 BMP4 EEA1 STAT5B TMPO RAD50 OSGEP A1BG DHX9 ZFR NUFIP2 TOMM34 ARPC4 LSM3 SETD3 NONO ADH5 ACTN4 APRT SERPINA7 BACC1 LIN7C HOOK3 SUGT1 TMEM132A NAPA COCH PRRC2C SHOC2 CLTB EIF2B4 FLII MCM7 SNX1 PURB TRIP12 RNF2 TBC1D24 PDCD6 EIF3M ADGRL2 ATG4B SIRT6 SLC38A10 RPL14 CHST5 TRMT1 SEPTIN6 L3HYPDH AMY2A HBA2 MAP1S TRAP1 ARID3A TSG101 DDX17 HSPA5 HBB HEXB KHDRBS1 SLTM EIF3A QRICH1 UBE2N NSFL1C BTF3L4 TOR1B SF3B2 SRP68 CPSF7 EIF4E ZYX H3C1 LSM5 PSMD5 SEPTIN7 ELMO2 WNT16 EMG1 GLO1 SEPTIN10 B4GAT1 RPS3 SMC2 TRIM25 DSTN HSPA2 COMMD8 BORCS5 S100A11 COMMD1 RAB8A ACTR10 PARVA RBM19 PHF6 A2M PFDN6 CUL5 H1-4 TRMT61A EXOSC6 RPS4X ILF2 UMPS LYPLA2 API5 ZNF622 KIAA0319L YWHAZ UNC119 CAB39 TPI1 SCYL2 ICAM5 NUMA1 AHCY PITRM1 LARP7 DRAP1 AHNAK ENO2 SLC3A2 CNOT1 TENM2 ANXA3 IGBP1 PYGL PDCD10 MYADM RPS15A STRAP RAB22A GCA PLSCR3 SNX5 DHX36 KPNA4 PLEKHF2 ZNF326 HGFAC THBS3 GPI HNRNPA3 EPHA5 C15orf40 TOM1L1 JPT2 SNX2 HDHD5 SHPK CAPN2 RAB1B AKR1A1 OGA MMP11 POR CSRP2 BDNF NPEPPS RPL11 KRT9 NEDD1 DIABLO CAPZA2 SAAL1 CHRAC1 CDK1 MDH1 PSMA7 UBE2E1 SEC23A GOLPH3 THRAP3 QTRT1 GPS1 FBXO2 RABGGTA RANBP6 UBA6 CACYBP EIF4G2 PCOLCE RPL4 OLFM2 PHF5A STAMBP PRPS2 ATF6B COL12A1 PARG ACSS2 NME3 ZC3H13 ARID4A DYNLL1 USP48 DAZAP1 SUPT6H PDIA6 LRRC47 COL1A2 STAM2 CUX2 FKBP5 PKM SNRPD2 STAM SRRT RCL1 MCMBP TMA7B EIF3I EXOSC7 DST WARS1 GANAB MT1X PEF1 AP2A2 PSAP GPN2 MAD2L1 PSMD1 COPS2 NAE1 PRDX4 CIAO1 SF3B4 HNRNPUL1 CDC73 ENO1 PSMA6 RAB5C GINS1 GYG1 TSN PYGB FARP1 GPHN RPS16 PPWD1 VAC14 LDHA SKP1 CHST3 ROBO1 EIF4G1 SRA1 FERMT2 HDGFL3 RBM8A RUVBL1 MPG TLN1 SSB NUDT4B DNAJC8 AGRN USP9Y CLINT1 TOMM70 PPP1R14B MAD1L1 CHMP1A CMC1 ATRX TPD52 PHGDH MAPT EPHA2 BAG2 ASRGL1 EIF3G EIF5B RANBP3 CUL4B ARIH1 RRM1 PFAS COPE HNRNPAB PTK2 FIS1 EXOSC5 KPNB1 PEBP1 ZNF598 PRPF8 KNG1 NXN DDX42 BPNT1 FUBP3 COPB1 PLRG1 FLNA SERBP1 UPF2 PPAT KIF5B MACROH2A1 WDR77 PTPA RNF114 SMARCC1 KRT14 POLR2L CSTF3 PUS7 COPS6 SNRPF RPL9 GIT1 STX7 PFDN2 CTNNBL1 EIF4A1 GFM1 TRAPPC3 IQGAP1 VTN CHST11 EML4 EIF5 UNC45A CDC37 U2SURP SMARCD1 SZRD1 NECAP2 KBTBD11 TPMT CNN3 MARCKS GPC1 LYPLA1 AGL ANK2 NIBAN2 PPIA SERPINF2 ILF3 KARS1 UNK MAPK1 MPRIP MAVS NCKAP1 HSP90AA1 VAV2 HEBP1 KIF1A FAM3C CYFIP1 RAB10 ELP1 HNRNPU SUCLG1 CLU COL1A1 MAGEA4 U2AF2 KAT2A HMGB3 FLNB DYNC1LI2 PDS5A EIF2S2 VCL REEP6 SPTAN1 RTCB TARDBP ARPC5L AP2A1 HSPE1 SNRPD1 CASK FMOD UCHL3 CCT6A ITIH1 COPS7B PDLIM1 FN1 EIF1AX SMARCA1 PRDX6 HABP2 PFN1 ATP6V1H SEMA3C DLG1 HERC4 SF3B3 PSMC5 FEN1 PSMB3 SMG9 PAPSS1 STAT1 SRR FGFR1 CAPNS1 GET3 VPS37B RPS20 IDE DCTN5 PTPRF MRTO4 ATP6V1G1 TWF2 METRN POLR1F LTBP4 PFKM DIDO1 FAM50A NME2 UBE2K RPL23A AHSA1 TENM3 HSPA13 GLMN EML1 LOXL2 GNPNAT1 DYNC1I2 SNRPA1 GABPA TSLIG3B SNRPA ATIC PABPC1 MFGE8 PSMD7 CC2D1B GMPR2 FARSB CNOT2 HNRNPA1 FUBP1 SF3B6 SEPHS1 OXR1 ARHGEF2 SRSF6 EXOSC4 STEEP1 DTYMK EIF4A2 AFG1L HSPG2 USP7 FDPS IRGQ RGN PPIB RNF7 MVB12A KRT1 PRKAR2A GAA HDGFL2 CLEC11A NCK1 ANXA5 BASP1 ACBD3 UBE2E3 ERI3 IGF2BP3 MST1 STXBP1 SMARCE1 CDC42 SRP54 ASH2L UPF1 ACTL6A PPM1A NUDT21 GTF2F1 CWC27 DIS3 MARS1 XRCC1 SRSF1 PRDX3 SNRNP40 HP1BP3 ALB GCLM SEMA3F IGFBPL1 DNAJB4 CLTA RPL27 TRMT112 MAPKAPK3 XPO1 ACTBL2 FASN PAK2 ACTR1A OTUB1 SRP14 RUFY1 TBC1D15 SAMHD1 KRT35 AAK1 CTSV CAST NHLRC2 DDX18 TATDN1 CCT5 HLA-C PSMG2 MOB4 IDH1 LZTFL1 ATP6V1A PPP2CA RPS18 CDV3 PCBP3 F10 PCMT1 KLC4 WDR48 MED24 IWS1 COTL1 SAE1 C12orf57 TXLNA CXADR GGH RPL18 WDR70 RBMX ALDOA ATG7 SRM BAG3 SEMA3D STRN ACP1 GSTK1 PCNA COPG2 IGSF8 CWF19L1 NSUN2 RTN4 NUF2 KTN1 ELOC CMPK1 STRN3 SUB1 TPM3 LGALS1 GNE CAPN1 AP3M1 PARK7 YWHAQ NOLC1 MAPRE1 EIF2B2 MTDH CBS DNAJA2 GNA13 PSMF1 MRI1 DCPS EPS15L1 IGFBP2 MVD ZMYND8 GASK1B CAP1 PLCB3 WBP4 EHD1 RPS26 PTK7 NPLOC4 POLR2A PDIA4 MYH10 YTHDF2 ATXN10 H2AC4 CCT2 OGFR SEPTIN9 GSTM3 PURA SPR VAT1 PGK1 PRPF4 MACF1 GTF2A2 GSPT1 AGO2 PSMD2 AP1G1 LSM4 PPP2R2A AP3D1 BUB3 BAIAP2L1 COPS8 IAH1 TUBA1B PGAM1 TRUB1 C1QL4 ISG15 CNDP2 EXOSC9 PSMB6 CDKN2B MT1F ALDH9A1 LCMT1 PLAT BRD4 YARS1 CARHSP1 LRRC40 FRG1 MET TLE1 SERPINE1 IPO5 PAPOLA EPB41L2 PPP1R21 GEMIN5 NAP1L4 CTBP2 PPP1R7 YWHAG POGZ PFDN5 ADAT3 RNF20 SMC4 RPLP2 NAMPT PLCG2 CAP2 USP8 PCBP2 CPSF1 GALK1 PRPSAP1 TAF15 CSRP1 TRIM28 RAB1A ETFA TTC1 CCT3 ISOC1 HYOU1 VPS16 DDX39B ACACA CTPS1 EIF2S1 PSMB2 HNRNPUL2 EEF1A1 DNM1L QDPR TUBB8 NFXL1 HEXIM1 CCNK PDE12 HK1 VPS29 SEPTIN11 UBAC2 TPR FSD1 HNRNPH3 HSPA9 CSE1L RACK1 SF1 RPRD1A SMC1A H2AZ1 DOCK7 DBR1 VCP RO60 AHNAK2 DKC1 SBNO1 PITPNA SH3PXD2B DNAAF5 LEMD3 SPAG7 RPS8 FSCN1 EHD4 HGF SCFD1 GDF15 TUBB1 USP39 CCDC80 RNPEP EXT2 TBC1D5 EPS15 SACS ENO3 PPP5C ITIH2 ANKS1B APOA1 MYG1 POLR1G TBCE ARF4 POLR2E CFL2 APLP2 MED22 CAPRIN1 LAMTOR1 HOXB4 ROCK2 PUF60 UBXN7 CORO1C VTA1 TJP1 PALLD STAT3 SMARCB1 QSOX1 FLNC LSM2 PLCG1 ARL2 TP53RK ACAT2 SUMO3 MAT2A WASHC3 PTPRS SF3B1 HSPH1 WDR4 UBFD1 WFS1 HAPLN3 GNB4 ACTR2 GIT2 GNAI2 BCAR1 AHCYL1 ZC3HC1 H2AC20 CHID1 ACO2 PAFAH1B1 C11orf68 LRRC59 CDKN2AIP TNPO1 NUDC KPNA3 DEK TXNL1 AIDA RPS21 PLAA MAP1B RRP9 XRCC5 IPO8 TGFB2 ADISSP PAXX NOTCH2 RPL13 CHAF1B VPS35 AP2M1 PDS5B PNN GSTP1 ALDH1A1 CSK CBX3 OPA1 AIP COPS3 SMAP1 RTBDN TGFB1 ZRANB2 SRSF9 LDHB EIF6 PLAUR SCAF4 UGP2 PPIL1 COMP PSME2 UBE2O UBQLN2 RBBP4 USP10 LSM8 G3BP2 LRRFIP2 NARS1 USP11 NUP50 ANKFY1 METAP2 ANXA1 GALNT2 CAD SEPTIN8 PRPF40A HSP90B1 SGTB GRN TIGAR SPAG9 ALYREF ARFGAP2 BTF3 HIBCH SMARCD2 DCAF7 MAP4 RPL19 POLR1C ASMTL NIT2 ADAM10 RNASEH2A APLP1 DPP9 ZC3H4 C7 IGF2R DLGAP4 COL11A2 SEC24B USP13 PSMB5 PMVK P3H1 AP1M1 RCC1 DHX15 HEATR3 PRPS1 PRG4 COPA AIFM1 YES1 SFPQ GPRIN1 BRD2 UBL4A GMPS VPS36 PAFAH1B3 DDX3X FBLN1 DDX19B PDLIM5 EHMT1 USP9X SRSF2 DPYSL2 MTMR12 VPS4B SSRP1 CAMK2D TIMP2 AP2B1 SEC23IP GTF2B ECHS1 GSTZ1 CNOT4 PAK4 UBQLN1 BAG6 EWSR1 SH3KBP1 NAGK SEC16A COL6A2 YBX3 CRIM1 CCT7 PLEC DYNLT1 EDF1 VASP TUBA1C RAC1 VIM EIF4B CTSB ABCF2 POLR2H TKFC ARF3 NUCB1 IMPDH2 PAIP1 PSMG1 POLA2 GIPC1 DNAJC17 DTD1 LRPPRC PAM PLS1 ETF1 HCFC1 AP1S2 VWA5A RPL15 CRYZ RPL29 DYNC1LI1 AP3B1 THOC7 ATP5F1A IPO9 NLE1 RBM12 NACA TXNRD1 UBE2L3 DDB1 PRMT5 MYO1C PSMA2 IRF2BP2 PPP4R3A DNMT1 CSTF2T RARS1 SRP9 TALDO1 COL5A1 SPAST THY1 SORD POLR2B RNH1 RSL1D1 RAB3GAP1 SUPT4H1 UBB HADH UBE2S UBE2D3 MT2A DIAPH1 PDCD6IP SMARCA5 PPM1G NUP62 WIPF2 PTMA HMCN1 NCOA5 ARHGDIA PBK CAND1 RBM3 ENSA HNRNPK HDAC1 CHMP1B PDIA3 PTP4A2 RANBP10 ITIH3 MDC1 ACIN1 PREP TUBGCP3 DCAF16 CAPZA1 SRSF3 COL3A1 ATP5F1B NUP155 NAA20 HSPA1A CNP PSMD6 H1-3 MGAT1 MPP1 TK1 RPRD1B SHTN1 SRRM1 SRPRA RPUSD2 SMCHD1 DHX57 LUC7L2 MEAK7 SPIN1 SEC31A FSTL3 ELAC2 CIAPIN1 TGOLN2 CORO7 PCM1 DDX5 UBA1 SEC24C AP1B1 YAP1 ST13 SHMT1 PRCC BUD31 RTRAF APP WDR13 EXOSC8 SYNCRIP HUWE1 WBP2 DCK BCL2L13 SEC13 CYCS LUC7L DPYSL4 ABI1 PSMD8 BAZ1B RNASE4 PARN EEF1A2 GINS3 ANXA2 HYPK MRC2 RPL10 CDK5 MTA2 TCERG1 TRMT6 PITPNB EIF4E2 ARL6IP1 PA2G4 SERPINH1 PACSIN2 RFLNB ENY2 APOE HSPA8 HDAC2 NUP54 RPS24 TPP2 RNPS1 MZT2B DUSP3 ADGRG6 ACTB COL6A3 RAD21 UBE2Z CNOT3 NRDC CNPY3 SRRM2 HNRNPA2B1 EIF3C CPSF2 TP53BP1 LMNB2 PLPBP ARFGAP3 CTPS2 LIMD2 ANKRD40 TUBB2A POLR1D EXOC4 HNRNPR DNM2 TIMP1 PFKFB3 CAPZB CLASP1 RAE1 CSDE1 APEX1 HINT1 NEDD4 GLRX3 COPS7A CUL3 SPTBN1 GLIPR2 DYNLRB2 OSBP XRCC4 ENAH FN3K DUSP12 TRA2A RPS3A GATAD2B EIF4A3 TES PTBP1 PCNP ARPC1B PLIN3 RAP1GDS1 LTA4H INPPL1 RAB6A MAP7D1 TFG PPCS NMD3 ATG3 EEF1G GAPDH CHMP3 VARS1 MMP10 ACOT13 MORC2 CPNE1 PICALM RPS27 SH3GL1 RCC2 ASPSCR1 EZR IGF2 SERPINB6 EFHD2 KIF1B PFDN1 PELP1 EIF2B1 APOB CD81 WBP11 SNU13 IREB2 KIF21A LARS1 RPLP1 HNRNPM VPS26A CNOT9 STK26 RPL12 POSTN SEC24A MTA1 KIF11 CENPV CALM1 PRPSAP2 RPL21 PPIE MDH2 RPS14 DDX46 STIP1 METAP1 DHX29 CLASP2 PRRC2B TM9SF3 HPF1 ATP6AP2 CHERP AK1 SHC1 AFDN G6PD NUP93 RCOR1 CUL1 AARS1 ARHGAP1 ROCK1 F2 ASNS NAP1L1 XRCC6 PWP1 CRIP2 TAGLN2 RPL30 EMILIN2 PPFIBP1 B3GNT2 RPL27A SUPT16H BYSL RPS12 FKBP3 GSN LARP1B MBNL1 PSMC1 CMAS AKAP8L ARHGAP17 SMC3 TBCD TCOF1 CLIP1 TRIO ARID1A HECTD1 ZNF706 DDX6 CLSTN1 ARPC3 PAICS CTNNB1 HDGF RHOC DKK1 AAR2 RIC8A VRK1 WDFY1 EEF1B2 ZFTRAF1 ARL8A LMNB1 CD9 UBA3 MMP15 RBX1 FAHD1 EIF3H CLEC3B AKAP12 RAN EPRS1 AIMP1 SNAPIN MYL12B LAMA5 TSLIG3A TMOD3 LRBA BLVRB DENR PPFIA3 XPO5 PSMD11 DENND1B PTPN23 TBCC ARPC5 PRIM1 KHSRP RAD9A PPP1CC DPY30 TOP1 SND1 MSH6 PPT1 TP53I3 UBE2Q1 UBTF CORO1B ARL3 B4GALT3 EFTUD2 SYMPK CS C5 DCTN4 LASP1 CCN2 ACOT7 RIPOR1 UBE3A PSMD13 PSIP1 PDCL3 THOC2 IARS1 THBS1 SDCBP MCM4 POTEF GAPVD1 GSTO1 SF3A1 NIBAN1 HMGN1 ADK PDXK HMGA1 ERP29 GOLGA3 M6PR HNRNPDL LRRFIP1 CD109 BABAM1 EIF2B3 WDHD1 TOX3 RAP1B MAPK1IP1L CLIC4 RHOA IRF2BPL ELOB BZW1 H1-0 C1QBP EIF2S3 TUBB6 IMPA1 TUBA1A IST1 ZW10 PYCR3 MGAT5 NIP7 DCTN1 GTF2F2 MOB3A VPS26C SMAD4 RTCA SMS GMPPB RABL6 SNRPD3
